Paper: PMC7592549
Source: Rummagene, which extracts columns of genes from supplementary tables. Genes are given as human symbols even where the study used another organism, and not in the table's order.

Column: 13046_2020_1729_MOESM3_ESM.xlsx-A_SKNBE2_samples-GENE_SYMBOL
Caption: of mice genome were removed with two different software tools: XenofilteR and Disambiguate. Table S**2**  Additional file 3: Table S2: Genomic variants detected by next generation sequencing (NGS) in the sequenced samples from (A) SK-N-BE(2) cells or (B) SH-SY5Y cells, filtered by mean allelic frequencies equal to or over 0.1, and a coverage equal to or over 100x. XenofilteR and Disambiguate software were applied to remove variants from mice genome and SW10 cells. (C) Genomic regions included in NB-mechanopanel
Genes (18): ALK, ATRX, COL11A1, COL5A2, COL6A6, DOCK8, FGFR1, FOXA1, HTRA1, KRAS, MUC16, PLAUR, PTEN, TERT, TIAM1, TP53, TRIO, UVSSA

Column: 13046_2020_1729_MOESM3_ESM.xlsx-B_SHSY5Y_samples-GENE_SYMBOL
Genes (17): ALK, ATRX, COL11A1, COL5A2, COL6A6, DOCK8, FGFR1, HTRA1, KRAS, MUC16, PIK3CA, PTEN, TERT, TIAM1, TP53, UTRN, UVSSA

Column: 13046_2020_1729_MOESM3_ESM.xlsx-C_NGS_panel-Gene
Genes (27): ALK, ATRX, BRAF, BRCA1, BRCA2, COL11A1, COL5A2, COL6A6, DOCK8, FGFR1, FOXA1, HTRA1, KRAS, MUC16, MYCN, NRAS, PIK3CA, PLAUR, PTEN, PTK2, PTPN11, PTPRK, RHPN2, TERT, TIAM1, TP53, TRIO
